Paper: PMC3535076
Gene lists read by software from the paper's tables and supplementary files (Rummagene). Names were converted to human gene symbols, whatever the organism studied; row order is not kept.

Column: ctg201223a.nxml--Marker
Caption: for flow cytometry analysis or sorting using combinations of the antibody conjugates described in **Table 2**  Flow cytometry antibodies used in the studyCD4CD14CD16HLA-DRCCR1CCR2CCR3CCR4CCR5CCR6CCR7CCR9CCR10CXCR1CXCR2CXCR3CXCR4CXCR5CXCR6CXCR7CX3CR1XCR1ChemR23
Genes (21): ACKR3, CCR1, CCR10, CCR2, CCR3, CCR4, CCR5, CCR6, CCR7, CCR9, CD14, CD4, CMKLR1, CX3CR1, CXCR1, CXCR2, CXCR3, CXCR4, CXCR5, CXCR6, XCR1
